Gene lists read by software from the paper's tables and supplementary files (Rummagene). Names were converted to human gene symbols, whatever the organism studied; row order is not kept.

Genes (61): ARAP1, AP3S2, IRS1, UBE2E2, INS-IGF2, GLIS3, KLF14, JAZF1, THADA, GCK, RASGRP1, CDKAL1, ANK1, HNF1B, SRR, TCF7L2, KCNQ1, WFS1, GRK5, MAEA, SPRY2, FTO, HMGA2, SLC16A13, ZFAND3, IGF2BP2, MPHOSPH9, SDHAF4, MC4R, LPP, GRB14, VPS26A, ADAMTS9, PROX1, LAMA1, DUSP9, GCKR, PTPRD, HMG20A, PPARG, TP53INP1, HHEX, ZMIZ1, BCL11A, HNF4A, TMEM154, PRC1, HNF1A, MTNR1B, ADCY5, PEPD, ARL15, ST6GAL1, KCNJ11, SLC30A8, FAF1, ZBED3, GPSM1, PSMD6, ZFAND6, KCNK16
Column: emm20167a.nxml--Genes
Caption: research on T2DM.5 There are at least 75 independent genetic loci associated with T2DM (**Table 1**)  Common genetic variant association loci for T2DMFAF1NOTCH2, ADAM30PROX1GCKRTHADABCL11ARBM43, RND3ITGB6, RBMS1GRB14IRS1PPARGUBE2E2PSMD6ADAMTS9ADCY5IGF2BP2ST6GAL1LPPMAEAWFS1TMEM154ARL15ZBED3RREB1, SSR1CDKAL1TCF19, POU5F1ZFAND3KCNK16C6orf57DGKB, TMEM195JAZF1GCKPAX4, GCC1MIR129, LEPKLF14ANK1TP53INP1SLC30A8GLIS3PTPRDCDKN2A, CDKN2BCHCHD9GPSM1CDC123, CAMK1DVPS26AZMIZ1HHEXTCF7L2GRK5INS-IGF2KCNQ1KCNJ11CENTD2MTNR1BHMGA2LGR5, TSPAN8HNF1AMPHOSPH9SGCG, SACSSPRY2RASGRP1C2CD4B, C2CD4AHMG20AZFAND6AP3S2PRC1FTOSRRSLC16A13HNF1BLAMA1MC4RPEPDHNF4ADUSP9

Paper: PMC4892885
